Paper: PMC10050519
Source: Rummagene, which extracts columns of genes from supplementary tables. Genes are given as human symbols even where the study used another organism, and not in the table's order.

Column: Table_2.xlsx-Sheet1-Supplementary_Table_2_primer_sequences
Caption: Click here for additional data file
Genes (9): ARPC1B LTB TMSB10 TNFRSF18 ITM2A TBC1D10C TNFRSF4 GAPDH CTSC
